Paper: PMC5786858 (part 2 of 2)
Gene lists read by software from the paper's tables and supplementary files (Rummagene). Names were converted to human gene symbols, whatever the organism studied; row order is not kept.

Column: Table1.XLS-Sheet1-Unnamed_1
Caption: As shown in Figure 2A and Table **S1**  Click here for additional data file
Genes (600): ABCA1, ABCB1, ABCC1, ABCC3, ABCC6, ABCG1, ABCG8, ABO, ACAT1, ACAT2, ACE, ACE2, ACP1, ACTA2, ACTC1, ACYP2, ADA, ADAM17, ADAM33, ADAM8, ADAMTS1, ADAMTS13, ADD1, ADH1C, ADIPOQ, ADIPOR2, ADM, ADORA3, ADRA2B, ADRA2C, ADRB1, ADRB2, ADRB3, ADTRP, AGER, AGT, AGTR1, AGTR2, AHSG, AKR1B1, AKT3, ALDH2, ALOX12, ALOX15, ALOX15B, ALOX5, ALOX5AP, ALPL, AMPD1, ANGPTL4, ANXA2, ANXA5, AP1G2, APC, APCS, APLN, APOA1, APOA2, APOA4, APOA5, APOB, APOC1, APOC2, APOC3, APOC4, APOD, APOE, APOH, APOM, AQP5, AQP9, AR, ARG1, ARG2, ARID5B, ARL15, ARMS2, ATM, ATP2A2, ATP2B1, ATP5PF, ATP6AP2, BAX, BCAR1, BCL11B, BCL2, BDKRB2, BDNF, BHMT, BNIP3, BRAP, BRCA1, BRCA2, BRINP3, BTN2A1, BTNL2, C3, C3AR1, C4B, C5, C5AR2, CACNA1C, CALCA, CALCRL, CAPN10, CASP1, CASP10, CASQ2, CASR, CBS, CCL11, CCL2, CCL22, CCL26, CCL5, CCN2, CCR2, CCR5, CCR9, CD14, CD36, CD40, CD40LG, CD44, CD93, CDH13, CDKN1A, CDKN1C, CDKN2A, CDKN2B, CELSR2, CETP, CFH, CHGA, CHI3L1, CHIT1, CHRM2, CHRNA5, CIITA, CLEC16A, CLOCK, CLU, CMA1, CNDP1, CNR1, COL1A1, COL1A2, COMT, CP, CPB2, CPE, CR1, CREG1, CRP, CSMD2, CST3, CTSS, CX3CR1, CXCL10, CXCL12, CXCL16, CXCL5, CXCL8, CXCR1, CXCR2, CXCR4, CYBA, CYP11B1, CYP11B2, CYP17A1, CYP19A1, CYP1A1, CYP1A2, CYP24A1, CYP26B1, CYP2C19, CYP2C8, CYP2C9, CYP2D6, CYP2E1, CYP2J2, CYP3A4, CYP4A11, CYP4F2, CYP7A1, CYSLTR1, DDAH2, DHX40, DIO2, DNASE1, DPP4, DRD1, ECE1, EDN1, EDNRA, EFCAB11, EGFR, EGR1, ELANE, ENPP1, EPHA2, EPHX1, EPHX2, ERCC2, ESR1, ESR2, F12, F13A1, F2, F2R, F2RL3, F3, F5, F7, F8, F9, FABP2, FABP3, FABP4, FADS1, FADS2, FAS, FCGR1A, FCGR2A, FGA, FGB, FGF2, FGF4, FGFR4, FGG, FLAD1, FLT1, FN1, FOXO1, FOXP3, FTL, FTO, FUT2, FUT3, GADD45B, GALNT4, GAS6, GATA2, GCH1, GCK, GCKR, GCLC, GCLM, GDF15, GHRL, GHSR, GJA4, GLIS1, GLO1, GNB3, GOSR2, GP1BA, GP5, GP6, GPD1L, GPX1, GRIA1, GRK2, GSK3B, GSTA1, GSTM1, GSTP1, GSTT1, GUCY1A1, GYS1, HBA1, HDAC9, HFE, HGF, HIF1A, HLA-B, HMGB1, HMGCR, HMOX1, HNF1A, HNRNPUL1, HP, HRG, HSD11B1, HSF1, HSPA1A, HSPA2, HSPA4, HSPB1, HSPB7, HSPD1, HTR2A, ICAM1, IFNB1, IFNG, IGF1, IGF1R, IGFBP1, IGFBP3, IL10, IL12B, IL16, IL17A, IL17F, IL18, IL1A, IL1B, IL1R1, IL1R2, IL1RN, IL23A, IL4, IL5, IL6, IL6R, IL6ST, ILF3, INSIG1, INSIG2, IRF5, IRS1, IRS2, ITGA2, ITGA2B, ITGB3, ITIH3, ITPR3, JCAD, KCNE5, KCNMA1, KCNQ1, KCTD1, KDR, KIF6, KL, KLF14, KLF2, KLF5, LAMA3, LAMP2, LBP, LCAT, LCT, LDLR, LEP, LGALS2, LIAS, LIPC, LIPG, LMNA, LPA, LPL, LRP1, LRP6, LRP8, LRPAP1, LSAMP, LTA, LTA4H, LTBP1, MAOA, MAP1LC3A, MBL2, MEF2A, MFN2, MGP, MIA3, MIF, MLXIPL, MMP1, MMP12, MMP2, MMP3, MMP7, MMP8, MMP9, MPO, MRTFA, MSRA, MT-CO2, MT-ND2, MTAP, MTHFD1L, MTHFR, MTR, MTRR, MTTP, MYB, NAMPT, NECTIN2, NES, NFATC1, NFE2L2, NFKB1, NFKBIL1, NOD1, NOD2, NOS1, NOS1AP, NOS2, NOS3, NPPA, NPPB, NPR1, NPR2, NPY, NR1H3, NR1H4, NR3C1, NR3C2, NR4A2, NRG1, OAZ1, OLR1, OPCML, OR13G1, P2RX7, P2RY12, P2RY2, PAFAH1B1, PAFAH1B3, PALLD, PAPPA, PARP1, PAWR, PCDH15, PCSK2, PCSK5, PCSK9, PDCD1, PDE4D, PDGFB, PDGFD, PDX1, PDXP, PECAM1, PHACTR1, PLA2G10, PLA2G2A, PLA2G7, PLAT, PLAU, PLAUR, PLD3, PLG, PLIN1, PLTP, PON1, PON2, PON3, POSTN, PPARA, PPARD, PPARG, PPARGC1A, PRKCH, PRKG2, PROC, PROCR, PRORP, PROS1, PRTN3, PSMA5, PSMA6, PTEN, PTGER2, PTGIS, PTGS2, PTPN22, PTPN9, PTX3, RAMP2, RAMP3, RBP4, REL, REN, RETN, RGS2, RHOA, RIGI, ROS1, RPA1, RPL7, RYR3, S100A12, S100A8, S100A9, S100B, SAA1, SCAP, SCARB1, SCN5A, SCNN1G, SDC4, SDK1, SELE, SELENOS, SELL, SELP, SELPLG, SEMA3F, SEMA4D, SERPINA1, SERPINA12, SERPINB2, SERPINC1, SERPIND1, SERPINE1, SFTPD, SGMS1, SGMS2, SH2B3, SHBG, SHC1, SIRT1, SLC22A3, SLC2A9, SLC6A4, SLC8A1, SMTN, SOAT1, SOD1, SOD2, SOD3, SORT1, SPP1, SRC, SREBF1, SREBF2, STAT4, SULT1A1, SUMO4, TAS2R50, TBXA2R, TBXAS1, TCN2, TDP1, TF, TFPI, TGFB1, TGFB2, THBD, THBS1, THBS2, THBS4, TIMP1, TIMP2, TIMP3, TIMP4, TLR2, TLR4, TLR5, TLR9, TMEM121, TNC, TNF, TNFAIP3, TNFRSF11B, TNFRSF1A, TNFRSF1B, TNFRSF4, TNFSF11, TNFSF4, TNNI3, TNNT2, TP53, TPO, TRAF3IP2, TRAF6, TRIB1, TRPC4, TSBP1, TTC32, TXNIP, TYMS, UCN, UCN2, UCP2, UGT1A1, USF1, UTS2, VAMP8, VCAM1, VDR, VEGFA, VKORC1, VLDLR, VWF, WARS1, WDR35, WNK1, WRN, WWOX, XRCC1, XRCC3, ZFHX3, ZNF202, ZNF385B, ZNF627, ZPR1

Column: Table5.XLS-Final_results_1-Unnamed_4
Caption: 157 potential disease modules covering a total of 11,380 proteins. As shown in Table **S5**  Click here for additional data file
Genes (995): AAAS, ABCA1, ABCB1, ABCC1, ABCC3, ABCC6, ABCC9, ABCG1, ABCG8, ABI2, ABO, ACAT1, ACAT2, ACE, ACE2, ACIN1, ACP1, ACTA2, ACTC1, ACVR2B, ACVRL1, ACYP2, ADA, ADAM15, ADAM17, ADAM33, ADAM8, ADAMTS1, ADAMTS13, ADAMTS4, ADD1, ADIPOQ, ADIPOR1, ADIPOR2, ADM, ADORA1, ADORA2B, ADORA3, ADRA1A, ADRA2A, ADRA2B, ADRA2C, ADRB1, ADRB2, ADRB3, AGER, AGT, AGTR1, AGTR2, AHR, AHSG, AKAP12, AKR1B1, AKT1, AKT2, AKT3, ALDH2, ALOX12, ALOX15, ALOX15B, ALOX5, ALOX5AP, ALPL, AMPD1, ANGPT1, ANGPTL2, ANGPTL4, ANK2, ANKRD1, ANXA2, ANXA5, AP1G2, APC, APCS, APEX1, APLN, APOA1, APOA2, APOA4, APOA5, APOB, APOC1, APOC2, APOC3, APOC4, APOD, APOE, APOH, APOM, APPL1, AQP4, AQP5, AQP9, AR, ARC, AREG, ARG1, ARG2, ARHGAP9, ARID5B, ATF3, ATF6, ATG4A, ATG4C, ATG4D, ATM, ATP2A1, ATP2A2, ATP2B1, ATP5PF, ATP6AP2, AXIN2, AXL, BACH1, BAK1, BAX, BCAR1, BCL11B, BCL2, BCL2A1, BCL2L1, BCL2L11, BDKRB2, BDNF, BFAR, BHMT, BID, BIRC2, BMP1, BMP2, BMP4, BMPR1A, BMPR2, BNIP3, BRAP, BRCA1, BRCA2, BSG, BTN2A1, C1R, C1S, C2, C3, C3AR1, C4B, C5, C5AR2, C6, C7, C9, CA1, CACNA1C, CACNG7, CALCA, CALCRL, CALU, CAPNS1, CASP1, CASP10, CASP3, CASP8, CASP9, CASQ2, CASR, CAT, CAV1, CAV3, CBL, CBS, CCL11, CCL18, CCL19, CCL2, CCL21, CCL22, CCL26, CCL5, CCL7, CCN1, CCN2, CCN4, CCNA2, CCND2, CCR1, CCR2, CCR5, CCR8, CCR9, CD14, CD151, CD28, CD34, CD36, CD4, CD40, CD40LG, CD44, CD5, CD59, CD74, CD93, CDC42, CDC73, CDCP1, CDH13, CDK2, CDK4, CDKN1A, CDKN1B, CDKN1C, CDKN2A, CDKN2B, CDX2, CELSR2, CETP, CFB, CFTR, CHGA, CHI3L1, CHIT1, CHRM2, CHRNA5, CHRNA7, CIITA, CKLF, CLCN1, CLEC14A, CLEC4E, CLEC5A, CLOCK, CLU, CMA1, CNDP1, CNP, CNR1, CNTF, COG6, COL1A1, COL1A2, COL3A1, COL4A1, COL4A2, COL5A2, COL6A1, COMT, COX7B, CP, CPB2, CPE, CPT1B, CPT2, CRBN, CREBBP, CREG1, CRHR2, CRKL, CRP, CRYAB, CST3, CTLA4, CTSS, CUL7, CX3CL1, CX3CR1, CXCL1, CXCL10, CXCL12, CXCL16, CXCL2, CXCL5, CXCL6, CXCL8, CXCL9, CXCR1, CXCR2, CXCR3, CXCR4, CXCR6, CYBA, CYBB, CYP11B1, CYP11B2, CYP17A1, CYP19A1, CYP1A1, CYP1A2, CYP24A1, CYP26B1, CYP27A1, CYP2C19, CYP2C8, CYP2C9, CYP2D6, CYP2E1, CYP2J2, CYP4A11, CYP4F2, CYP7A1, CYSLTR1, DAB2IP, DAPK2, DAXX, DCBLD2, DCN, DDAH2, DDIT3, DERL3, DHX40, DIO2, DISC1, DLL4, DNASE1, DPP4, DPT, DR1, DRD1, EBP, ECE1, ECHDC3, EDA, EDEM2, EDN1, EDNRA, EEF2, EFNA3, EGF, EGFR, EGLN1, EGR1, EGR2, ELANE, ELAVL1, ELN, ELP1, ENG, ENPP1, EPHA1, EPHA2, EPHX1, EPHX2, EPO, ERBB2, ERCC2, ESR1, ESR2, F11, F11R, F12, F13A1, F2, F2R, F2RL3, F3, F5, F7, F8, F9, FABP2, FABP3, FABP4, FADD, FADS1, FADS2, FAS, FASLG, FBLN2, FCGR1A, FCGR2A, FEN1, FGA, FGB, FGF1, FGF16, FGF2, FGF4, FGFR1, FGFR2, FGFR4, FGG, FHL2, FIS1, FLAD1, FLT1, FN1, FOS, FOSL2, FOXC2, FOXO1, FOXO3, FOXP3, FSTL1, FTL, FTO, FUT2, FUT3, FXYD1, FZD2, GABARAPL1, GADD45B, GAPDH, GAS6, GATA2, GATA3, GATA4, GCH1, GCK, GCKR, GCLC, GCLM, GDF15, GH1, GHR, GHRH, GHRL, GHSR, GLI3, GLO1, GLRX, GMFG, GNB3, GOSR2, GP1BA, GP1BB, GP5, GP6, GPC3, GPD1, GPD1L, GPR68, GPX1, GRIA1, GRK2, GSK3B, GSN, GSTA1, GSTM1, GSTP1, GUCY1A1, GYS1, GZMB, HAMP, HBA1, HBP1, HDAC4, HDAC5, HDAC9, HEY2, HFE, HGF, HIF1A, HLA-B, HLA-DQA1, HLA-DRB1, HLA-G, HMGA1, HMGB1, HMOX1, HNF1A, HNRNPUL1, HOXA1, HP, HRG, HSD11B1, HSF1, HSP90AA1, HSPA1A, HSPA2, HSPA4, HSPA5, HSPB1, HSPB2, HSPB6, HSPB7, HSPB8, HSPD1, HTR2A, HTRA2, ICAM1, IFNB1, IFNG, IGF1, IGF1R, IGFBP1, IGFBP3, IL10, IL11, IL12B, IL16, IL17A, IL17F, IL18, IL18BP, IL18R1, IL18RAP, IL1A, IL1B, IL1R1, IL1R2, IL1RN, IL2, IL23A, IL33R, IL4, IL5, IL6, IL6R, IL6ST, ILF3, ILK, INSIG1, INSIG2, IRAK1, IRAK3, IRF5, IRS1, IRS2, ISL1, ITGA2, ITGA2B, ITGB2, ITGB3, ITIH3, ITPR3, JAK2, JUP, KALRN, KCNB1, KCNE1, KCNE5, KCNH2, KCNMA1, KCNQ1, KCTD1, KDR, KEAP1, KL, KLF2, KLF4, KLF5, KLK1, KRIT1, LAMA3, LAMP2, LBP, LCAT, LCN2, LCT, LDB2, LDLR, LEP, LGALS2, LIAS, LIF, LIPC, LIPG, LMNA, LOX, LPA, LPL, LRP1, LRP1B, LRP6, LRP8, LRPAP1, LTA, LTA4H, LTBP1, LTC4S, LTF, MAOA, MAP1LC3A, MAP3K10, MAP3K5, MAPK1, MAPK8, MAPKAPK2, MAPKAPK5, MBL2, MDM2, MEF2A, MEF2C, MEFV, MEOX2, MERTK, MFGE8, MFN2, MGP, MIA3, MIF, MLXIPL, MMP1, MMP12, MMP13, MMP14, MMP2, MMP3, MMP7, MMP8, MMP9, MPO, MRAS, MRTFA, MSR1, MSRA, MT-CYB, MTAP, MTHFD1L, MTHFR, MTOR, MTR, MTRR, MTTP, MYB, MYC, MYD88, MYL11, MYL4, MYLK, NAMPT, NCAM1, NDP, NDRG1, NDRG2, NECTIN2, NES, NFATC1, NFE2L2, NFKB1, NFKB2, NFKBIA, NGB, NGF, NKX2-5, NLRP3, NOD1, NOD2, NOS1, NOS2, NOS3, NOTCH1, NOTCH3, NOTCH4, NOX1, NOX4, NPC1L1, NPPA, NPPB, NPR1, NPR2, NPY, NR1H3, NR1H4, NR3C1, NR3C2, NR4A2, NRG1, NTN1, OAZ1, OGN, OGT, OLR1, OPCML, OR13G1, ORAI1, OSM, P2RX3, P2RX4, P2RX7, P2RY1, P2RY12, P2RY2, P4HA2, PAFAH1B1, PAFAH1B3, PAK1, PALLD, PALM, PAM, PANX1, PAPPA, PARP1, PAWR, PCDH15, PCNA, PCOLCE, PCSK2, PCSK5, PCSK9, PDCD1, PDCD10, PDCD4, PDE4D, PDE5A, PDGFB, PDGFD, PDK1, PDPK1, PDX1, PDXP, PEAR1, PER2, PF4V1, PGC, PHACTR1, PHB1, PIGF, PIK3C2G, PIK3CG, PIM1, PINK1, PITX2, PLA2G10, PLA2G2A, PLA2G4A, PLA2G5, PLA2G6, PLA2G7, PLAGL1, PLAT, PLAU, PLAUR, PLD3, PLG, PLIN1, PLK3, PLPP3, PLTP, PON1, PON2, POSTN, POU5F1, PPARA, PPARD, PPARG, PPARGC1A, PPBP, PRDX6, PRKCA, PRKCD, PRKCE, PRKCH, PRKG2, PROC, PROCR, PRORP, PROS1, PRTN3, PSMA5, PSMA6, PSMD9, PTEN, PTGDS, PTGER2, PTGER3, PTGIS, PTGS1, PTGS2, PTH, PTHLH, PTK2, PTN, PTPN1, PTPN22, PTPN6, PTPN9, PTX3, RAD50, RAMP1, RAMP2, RAMP3, RASA1, RBP4, RCAN1, RECK, REL, RELA, REN, RET, RETN, RGS2, RHEB, RHO, RHOA, RIGI, RIPK1, ROCK1, ROS1, RPA1, RPL7, RSAD2, RUNX1, RYR2, RYR3, S100A1, S100A12, S100A8, S100A9, S100B, SAA1, SCAI, SCAP, SCARB1, SCN4A, SCN5A, SCNN1G, SDC1, SDC4, SELE, SELENOS, SELL, SELP, SEMA3A, SEMA3F, SEMA4D, SERPINA1, SERPINB2, SERPINC1, SERPIND1, SERPINE1, SERPING1, SERPINH1, SFRP1, SFRP2, SFRP4, SFTPD, SGK1, SGMS1, SGMS2, SH2B3, SHBG, SHC1, SHKBP1, SIGLEC1, SIRT1, SIRT3, SKP2, SLC1A2, SLC22A3, SLC27A1, SLC2A1, SLC2A4, SLC30A1, SLC4A3, SLC4A7, SLC6A4, SLC8A1, SLC9A1, SLCO1B1, SLPI, SMAD1, SMAD2, SMAD3, SMAD7, SMTN, SNF8, SOAT1, SOCS3, SOD1, SOD2, SOD3, SORBS2, SORT1, SOX18, SOX2, SP1, SPARC, SPHK1, SPHK2, SPP1, SRC, SREBF1, SREBF2, SRF, SRR, STAB2, STAR, STAT1, STAT3, STAT4, STAT5A, STAT6, STC1, STK11, STUB1, SULT1A1, SUMO4, TAB1, TAGLN, TAS2R50, TBX20, TBX5, TBXA2R, TBXAS1, TCF21, TCN2, TCTN1, TDP1, TERT, TES, TF, TFAP2A, TFPI, TGFB1, TGFB2, TGFB3, TGFBR1, TGFBR2, THBD, THBS1, THBS2, THBS4, THPO, TIMP1, TIMP2, TIMP3, TIMP4, TLR2, TLR3, TLR4, TLR5, TLR9, TNC, TNF, TNFAIP3, TNFRSF10A, TNFRSF10B, TNFRSF11A, TNFRSF11B, TNFRSF1A, TNFRSF1B, TNFRSF4, TNFSF10, TNFSF11, TNFSF13, TNFSF14, TNFSF4, TNNI3, TNNT2, TP53, TPO, TRAF1, TRAF2, TRAF3IP2, TRAF5, TRAF6, TRH, TRIB1, TRPC3, TRPC4, TRPM2, TRPV1, TTN, TXNIP, TXNRD2, TYMS, UBC, UCN, UCN2, UCP2, UCP3, UFM1, UGT1A1, UNC5B, USF1, UTS2, UTS2R, UTY, VAMP8, VASP, VCAM1, VCAN, VDAC1, VDR, VEGFA, VEGFB, VEGFC, VKORC1, VLDLR, VWF, WARS1, WNK1, WNT1, WNT11, WNT5A, WRN, WT1, WWOX, XBP1, XIAP, XRCC1, XRCC3, YAP1, ZFHX3, ZNF202, ZPR1

Column: Table5.XLS-Final_results_1-Unnamed_5
Caption: 157 potential disease modules covering a total of 11,380 proteins. As shown in Table **S5**  Click here for additional data file
Genes (149): ABCB11, ACE, ACE2, ACHE, ADORA1, ADORA2A, ADRA1A, ADRA1B, ADRA1D, ADRB1, ADRB2, ADRB3, AGTR1, AHR, AKR1C1, ALB, ALOX5, ALOX5AP, ANXA2, APOC3, C1QA, C1QB, C1QC, C1R, C1S, CA1, CACNA1A, CACNA1B, CACNA1C, CACNA1D, CACNA1G, CACNA1H, CACNA1I, CACNA1S, CACNA2D1, CACNA2D2, CACNA2D3, CACNB1, CACNB2, CACNG1, CALM1, CALR, CANX, CHRM1, CHRM2, CHRM3, CHRM4, CHRM5, CLEC3B, CPT1A, CPT1B, CPT2, CRP, DGKA, DNMT1, DPP4, EDNRA, EGFR, F10, F2, F2R, F9, FCGR1A, FCGR2A, FCGR2B, FCGR2C, FCGR3A, FCGR3B, FGA, FGFR1, FOS, GUCY1A2, HDAC2, HRH1, HSPA5, HTR1A, HTR1B, IKBKB, ITGA2B, ITGAL, ITGB3, KCNA1, KCNQ1, KRT8, LPA, LRP1, LTA4H, MAPK12, MMP2, MMP9, MYC, NFKB1, NFKB2, NFKBIA, NOS2, NOS3, NPR1, NPR2, NR1I2, NR3C2, OPRD1, OPRK1, OPRM1, P2RY12, PARP1, PDE10A, PDE1A, PDE1B, PDE4B, PDXK, PGF, PIK3CG, PLA2G2A, PLAU, PLAUR, PLG, PPP2CA, PPP2CB, PRKAA1, PRKAA2, PRKAB1, PRKAB2, PRKAG1, PRKAG2, PRKAG3, PRKCA, PRKCB, PRKCD, PTGS1, PTGS2, RPS6KA3, RXRA, SCN10A, SCN5A, SCN9A, SELP, SERPINB2, SERPINC1, SERPINE1, SMPD1, TBXA2R, TBXAS1, TFPI, TNNC1, TP53, VEGFA, VEGFB, VKORC1, VTN

Column: Table5.XLS-Final_results_1-Unnamed_6
Caption: 157 potential disease modules covering a total of 11,380 proteins. As shown in Table **S5**  Click here for additional data file
Genes (890): A2M, ABCA1, ABCB1, ABCB4, ABCC1, ABCC2, ABCC3, ABCC4, ABCC8, ABCG2, ABCG5, ABCG8, ABI2, ABL1, ABO, ACACA, ACE, ACHE, ACP5, ACTA2, ACTC1, ACVR2B, ADA, ADAM10, ADAM12, ADAM33, ADAMTS1, ADCY5, ADCY7, ADD1, ADH1B, ADH5, ADIPOQ, ADIPOR2, ADORA1, ADORA2A, ADORA2B, ADRA1A, ADRA1B, ADRA2A, ADRB1, ADRB2, ADRB3, AGER, AGR2, AGT, AGTR1, AGTR2, AHR, AHSG, AKAP12, AKT1, ALDH2, ALK, ALOX5, ALOX5AP, ANXA11, ANXA2, ANXA4, ANXA5, ANXA6, APBB2, APC, APCS, APEX1, APOA1, APOB, APOC1, APOC3, APOD, APOE, APOH, AR, ASCL1, ASIP, ATF3, ATIC, ATM, ATP2B1, ATP4A, ATP4B, AURKB, AXIN1, AZGP1, BACH2, BAG3, BAG6, BANK1, BARD1, BAX, BCHE, BCL2, BCO1, BCS1L, BDKRB2, BDNF, BGLAP, BID, BIRC2, BIRC3, BIRC5, BIRC7, BLK, BLMH, BNIP3, BRCA1, BTG1, CA1, CACNA1C, CACNG2, CALM1, CAPG, CAPN2, CARTPT, CASP10, CASP3, CASP7, CASP8, CASP9, CAT, CAV1, CBX1, CCDC6, CCL11, CCL2, CCL20, CCL21, CCL3, CCL4, CCL5, CCL8, CCN1, CCN2, CCNA1, CCND1, CCND2, CCNY, CD14, CD24, CD247, CD36, CD3D, CD3E, CD40, CD44, CDA, CDC20, CDC25B, CDH1, CDH13, CDKAL1, CDKN1A, CDKN1B, CDKN2A, CDKN2B, CDS1, CEBPD, CELSR2, CENPB, CES2, CETP, CFC1, CFP, CFTR, CHEK2, CHI3L1, CHL1, CHPT1, CHRM2, CHRNA3, CHRNA4, CHRNA7, CHRNB2, CHRNB4, CIAPIN1, CIRBP, CKB, CLOCK, CLU, CMA1, CNN3, CNR1, CNTF, COL3A1, COL4A1, COL7A1, COMT, COP1, CPLX2, CPNE3, CPT2, CRHR1, CRHR2, CRP, CRY1, CRY2, CRYAB, CSF2, CSF2RA, CSF3, CSF3R, CSNK2A1, CSNK2A2, CSNK2B, CST6, CST7, CTBP2, CTNNB1, CTSB, CUL2, CXCL12, CXCL2, CXCL3, CXCL8, CYBA, CYP1A1, CYP1A2, CYP1B1, CYP2A13, CYP2A6, CYP2B6, CYP2C18, CYP2C19, CYP2C8, CYP2C9, CYP2D6, CYP2E1, CYP2F1, CYP2J2, CYP3A4, CYP3A5, CYP3A7, CYP46A1, CYP4A11, CYP4F2, CYP7A1, CYP7B1, CZIB, DAB2IP, DAPK1, DBN1, DCK, DCTD, DDX10, DENND1B, DHFR, DKK3, DLC1, DNAJC15, DNAJC3, DOK3, DPYD, DRD2, DRD4, DRD5, DUSP1, DUSP6, E2F1, ECE1, EDN1, EDNRA, EDNRB, EGF, EGFR, EGR1, EIF2AK2, ELK3, ELN, EMP1, ENO1, ENPP1, EP300, EPHA3, EPHX1, EPHX2, EPO, ERAP1, ERBB2, ERBB3, ERBB4, ERCC1, ERCC2, ERCC4, EREG, ERG, ESR1, ESR2, ESRRA, ETV5, EXO1, F2, F9, FAAH, FADS1, FASLG, FASN, FBXW7, FCGR2B, FGA, FGF1, FGF2, FGFR4, FH, FHIT, FKBP5, FLCN, FLT3, FN1, FOS, FOSB, FOXA2, FOXM1, FOXO1, FPGS, FST, FTO, FYN, G6PC2, GAB1, GABRB2, GABRG2, GAD2, GADD45A, GAS6, GATA4, GATA6, GBP2, GCH1, GCKR, GCLC, GCLM, GDF15, GFI1, GHSR, GIPR, GJA1, GJA5, GJB1, GLIS3, GLS2, GMPR2, GNA11, GNB3, GNG7, GOLGA5, GP1BA, GPC5, GPX1, GPX2, GPX3, GPX4, GRB7, GREM1, GRIA2, GRIN1, GRIN2A, GRIN2D, GRIN3B, GRK2, GRK5, GRK6, GRPR, GSK3A, GSK3B, GSN, GSTA1, GSTA2, GSTA3, GSTA4, GSTM1, GSTM2, GSTM3, GSTM4, GSTM5, GSTO1, GSTP1, H1-2, H3-3B, HDAC3, HFE, HHEX, HHIP, HIF1A, HLA-B, HLA-DPB1, HLA-DRB1, HLA-G, HMGCL, HMGCS1, HMOX1, HNF1A, HNF4A, HP, HPX, HRG, HSP90AB1, HSPA1A, HSPA8, HTR2A, HTR2C, HTR3B, HTR7, ICAM1, ICAM4, ICAM5, IDE, IFI30, IFNA1, IFNG, IGF1, IGF2, IGF2BP2, IGFBP3, IGFBP7, IKZF1, IL10, IL11, IL12B, IL17RC, IL18, IL1B, IL1R2, IL1RAP, IL1RN, IL2, IL23R, IL24, IL2RA, IL4R, IL6, IL6R, INS, INSR, IQGAP1, IRAK3, IRF4, IRF5, IRF8, IRGM, IRS1, IRS2, IRS4, ITGA2, ITGA8, ITGAX, ITGB1, ITGB3, ITPA, ITPR3, IVL, JAK1, JAZF1, JUN, JUND, KCNA5, KCNE1, KCNH2, KCNJ11, KCNMB1, KCNQ2, KDR, KIT, KLF13, KLF4, KLK1, KLRB1, KMT2C, KMT2E, KRAS, KRT20, KRT8, LCK, LDLR, LDLRAP1, LEP, LEPR, LGI1, LHX5, LIPC, LPA, LPL, LRP2, LRP6, LRP8, LSP1, LTA, LTBR, LZTS1, MACO1, MAD1L1, MAF, MAGOH, MAL, MAP2K7, MAP3K5, MAPK1, MAPK14, MAPK3, MARCHF3, MBD4, MDK, MDM2, MEF2A, MET, MFAP2, MGMT, MGP, MKI67, MLF1, MLH1, MME, MMP12, MMP3, MMP9, MSH3, MSH6, MT2A, MTHFR, MTR, MTRR, MTSS1, MUC1, MUC2, MUC4, MX1, MYBPC3, MYBPH, MYC, MYH15, MYH6, MYH7, MYO10, NAT2, NCF4, NCOA1, NCOA2, NCOA3, NCOA4, NCOR1, NDRG2, NDUFA1, NDUFA11, NDUFAF2, NDUFAF3, NDUFAF4, NDUFB4, NDUFS1, NDUFS2, NDUFS4, NDUFS6, NDUFV1, NDUFV2, NFE2L2, NFIC, NFKB1, NFKBIA, NFYC, NHERF1, NKX2-3, NKX2-5, NLRC5, NNAT, NOS2, NOS3, NOTCH1, NOTCH4, NPC1L1, NPFF, NPPA, NPPB, NPY, NQO1, NR0B2, NR1H3, NR1I2, NR2F2, NR3C1, NR5A2, NRP1, NT5C, NT5E, NTNG1, NTNG2, NTRK1, NUCB2, NUMB, NUP155, NUP214, OBSCN, OCA2, ODC1, OGG1, OPCML, ORMDL3, OSMR, OXTR, P2RY12, PAK1, PALB2, PALLD, PANK3, PAPPA, PARD6B, PARP1, PARVB, PAWR, PAX4, PCM1, PCNA, PDCD1, PDE10A, PDE2A, PDE3A, PDE4B, PDE4D, PDE7A, PDE8A, PDGFA, PDHA1, PER3, PGAM1, PGR, PGRMC1, PHB1, PHOX2B, PICALM, PIK3CA, PIK3R1, PIM1, PITX2, PKLR, PKM, PLA2G2A, PLA2G4B, PLA2G7, PLAGL1, PLAU, PLCB1, PLCE1, PNMT, POLA1, PON1, POSTN, POU4F1, PPARG, PPARGC1A, PPARGC1B, PPAT, PPP1R1B, PRCP, PRDM1, PRDM2, PRDX2, PRDX4, PRKAA1, PRKAA2, PRKAB1, PRKAB2, PRKAG1, PRKAG2, PRKCA, PRKCE, PRKCH, PRKCQ, PRKCSH, PRKCZ, PRKDC, PRKN, PRMT7, PROC, PSCA, PSMA4, PTEN, PTGDR, PTGIS, PTGS1, PTGS2, PTK2, PTK2B, PTPN2, PTPN22, PTPRA, PTPRK, PTPRM, PVALB, PXDN, PYCARD, RAC2, RAD51, RAF1, RAG1, RALBP1, RAMP2, RAPH1, RARB, RASGRP1, RASSF1, RB1, RBM10, RBMS1, RBP1, REL, RELA, RELN, REN, RET, RETN, RGL1, RGS2, RGS4, RGS9, RNF139, ROBO1, RORA, RPL39, RPN2, RRM1, RRM2, RUNX1, RUNX1T1, RUNX3, S100B, SAA2, SBF1, SCARB1, SCD, SCG2, SCN10A, SCN1A, SCN1B, SCN2A, SCN2B, SCN5A, SCNN1A, SCNN1B, SDHD, SEC63, SECISBP2, SELENBP1, SELENOW, SELP, SERPINA1, SERPINB1, SERPINB2, SERPINB5, SERPINB8, SERPINE1, SFRP1, SFRP2, SFRP4, SFRP5, SFTPA2, SFTPB, SFTPC, SH2B3, SHBG, SHMT1, SIM1, SLC11A1, SLC11A2, SLC12A2, SLC16A1, SLC19A1, SLC22A1, SLC22A4, SLC29A2, SLC2A1, SLC67A1, SLC6A3, SLC6A4, SLC9A1, SLCO1B1, SMAD3, SMAD7, SMARCA2, SMARCA4, SNAI1, SNAP25, SOCS3, SOD2, SORL1, SOX2, SOX5, SPARC, SPP1, SPTAN1, SRC, SREBF1, ST3GAL5, STAT1, STAT2, STAT3, STAT4, STK11, STMN1, STRA6, SUCLG1, SYCP1, SYK, SYN2, TACR1, TALDO1, TAOK1, TAP2, TBX20, TBX3, TBX5, TCF7L2, TCL1A, TERT, TES, TF, TFPI2, TFRC, TGFA, TGFB1, TGFBR2, TGFBR3, THBD, TK1, TLE4, TLR4, TNF, TNFAIP3, TNFRSF10A, TNFRSF10B, TNFRSF1A, TNFRSF1B, TNFRSF21, TNFSF10, TNFSF14, TNFSF4, TNIP1, TOMM40, TOP1, TP53, TPBG, TPM3, TPMT, TPP1, TRH, TRIB3, TRIM24, TRIM33, TRIM36, TRPV1, TSC1, TSC2, TUFM, TXNIP, TXNRD1, TYK2, TYMP, TYMS, U2AF2, UBASH3A, UBQLN1, UCN3, UCP2, UGT1A1, UGT2B15, UGT2B17, UGT2B7, UMPS, USP4, USP47, UXT, VAMP5, VAV3, VCAM1, VCL, VDR, VEGFA, VHL, VIM, VKORC1, WDR18, WDR7, WIF1, WNT1, WT1, WWOX, XAF1, XBP1, XRCC1, XRCC3, YWHAZ, ZBED1, ZFHX3, ZFPM2

Column: Table5.XLS-Final_results_1-Unnamed_7
Caption: 157 potential disease modules covering a total of 11,380 proteins. As shown in Table **S5**  Click here for additional data file
Genes (143): ACE, ACHE, ACTA2, ACTB, ADORA2A, ADRA1A, AHSA1, AKT1, ALOX5, APP, AQP4, BAX, BCL2, BCL2L1, BDNF, BIRC5, C5AR1, CALCR, CASP3, CASP7, CASP8, CASP9, CAT, CCNA2, CCNB1, CCND1, CCND3, CD14, CD1A, CD83, CDK2, CDK4, CDKN1A, CHAT, CHRNA4, COL1A1, COL3A1, COL7A1, COMT, CSF2, CXCL8, CYP19A1, CYP1A1, CYP1A2, CYP3A4, DIO1, ECE1, EDN1, EDNRA, EIF6, ELANE, FASN, FCER2, FOS, FUS, GBA2, GGT5, GNRH1, GSTP1, HAS2, HERC5, HIF1A, HS3ST3A1, ICAM1, IL10, IL1B, IL2, IL6, INS, ISYNA1, ITGA2B, ITGB2, ITGB3, JUN, KDR, LBP, LCT, LPL, MAOA, MAOB, MAPK1, MGAM, MMP1, MMP2, MMP9, MPO, MS4A2, MYC, NCF1, NF1, NFKBIA, NGF, NOS2, NOS3, NPM1, NPPA, NR1I2, ODC1, PARP4, PAWR, PFKM, PLAT, PLAU, PNLIP, POR, PRDX5, PRKCB, PTEN, PTGER3, PTGS1, PTGS2, RAF1, RASGRF2, RB1, RELA, REN, RHOA, RUNX1T1, RYR2, SELP, SERPINE1, SGK3, SI, SLC22A5, SLC6A1, SOD1, SOD2, SPP1, SRC, STAT3, TBXA2R, TBXAS1, TEP1, TGFB1, THBD, TIMP1, TNF, TP53, TREH, UCHL1, VCAM1, VCP, VEGFA

Column: Table5.XLS-Final_results_1-Unnamed_8
Caption: 157 potential disease modules covering a total of 11,380 proteins. As shown in Table **S5**  Click here for additional data file
Genes (125): ABCG2, ADORA2A, AGT, AHCYL1, AHR, AKT1, ALDH18A1, ANXA5, APP, BAD, BAX, BCL2, BCL2L1, BID, CASP3, CASP8, CASP9, CCL13, CCL2, CCL5, CCNB1, CCND1, CCR1, CCR3, CCR4, CCR5, CD163, CD40, CD69, CD80, CD86, CDC42, CDK2, CDK4, CDKN1A, COL1A1, CREB1, CXCL12, CXCL8, CXCR4, CYCS, CYP1A1, CYP2B6, CYP3A4, DDIT3, DHCR7, EGFR, EGR1, EIF6, ELANE, EPHB2, FGF2, FLT4, FOS, FUS, GAD2, GAL, HERC5, HIF1A, HMOX1, HNF4A, HSPA5, ICAM1, IFNG, IL10, IL1B, IL2, IL2RA, IL4, IL6, INS, ISYNA1, JUN, LPL, MAGI2, MAOA, MAOB, MAPK1, MAPK13, MAPK8, MGAM, MMP9, MPO, NFKBIA, NOS2, PCSK9, PDGFA, PLA2G4A, PLB1, PPARA, PPARG, PRDX5, PRKCB, PTEN, PTGER3, PTGS2, RAC1, RAF1, RASGRF2, REG1A, RELA, RPLP0, RPLP1, RPLP2, RUNX1T1, SDHB, SI, SLC22A5, SLC2A1, SLC6A1, SPP1, TEP1, TH, TIAM2, TIMP1, TNF, TP53, UCHL1, UGT1A1, UGT1A6, VCAM1, VCP, VEGFA, VEGFC, WEE1

Column: Table10.XLS-查询1-Unnamed_4
Caption: 140 distinct IHD-related targets from the DrugBank database (259 targets in total, see Table **S10**)  Click here for additional data file
Genes (138): ACE, ACE2, ACHE, ADORA1, ADORA2A, ADRA1A, ADRA1B, ADRA1D, ADRB1, ADRB2, ADRB3, AGTR1, AHR, AKR1C1, ALOX5, ANXA2, ATP1A1, C1QA, C1QB, C1QC, C1R, C1S, CA1, CACNA1A, CACNA1B, CACNA1C, CACNA1D, CACNA1H, CACNA1S, CACNA2D1, CACNA2D2, CACNA2D3, CACNB1, CACNB2, CACNG1, CALM1, CALR, CANX, CHRM1, CHRM2, CHRM3, CHRM4, CHRM5, CLEC3B, CPT1A, CPT2, DGKA, DNMT1, DPP4, EDNRA, EGFR, F10, F2, F2R, FCGR1A, FCGR2A, FCGR2B, FCGR2C, FCGR3A, FCGR3B, FGA, FOS, GUCY1A2, HDAC2, HMGCR, HRH1, HSPA5, HTR1A, HTR1B, IFNAR1, IFNAR2, IKBKB, ITGA2B, ITGAL, ITGB3, KCNA1, KCNQ1, KRT8, LRP1, LTA4H, MMP2, MYC, NFKB1, NFKB2, NFKBIA, NOS2, NPR1, NR1I2, NR3C2, OPRD1, OPRK1, OPRM1, P2RY12, PDE10A, PDE1A, PDE1B, PDE4B, PDXK, PGF, PLAUR, PLG, PPP2CA, PPP2CB, PRKAA1, PRKAA2, PRKAB1, PRKAB2, PRKAG1, PRKAG2, PRKAG3, PRKCA, PRKCB, PTGS1, PTGS2, RPS6KA3, RXRA, SCN10A, SCN5A, SCN9A, SEC14L2, SEC14L3, SEC14L4, SELP, SERPINB2, SERPINC1, SERPINE1, SLC18A2, SLC6A2, SMPD1, TBXA2R, TBXAS1, TFPI, TNNC1, TP53, VEGFA, VEGFB, VKORC1, VTN

Column: Table8.XLSX-Blood_Stasis_Syndrome_s_target-Unnamed_1
Caption: Table S7 and 152 distinct classical formula-related targets for BS with IHD (see Table **S8**)  Click here for additional data file
Genes (150): ACE, ACHE, ACTA2, ACTB, ADORA2A, ADRA1A, AHSA1, AKT1, ALOX5, APP, AQP4, BAX, BCL2, BCL2L1, BDNF, BIRC5, C5AR1, CALCR, CASP3, CASP7, CASP8, CASP9, CAT, CCNA2, CCNB1, CCND1, CCND3, CD14, CD1A, CD83, CDK2, CDK4, CDKN1A, CHAT, CHRNA4, COL1A1, COL3A1, COL7A1, COMT, CSF2, CXCL8, CYP19A1, CYP1A1, CYP1A2, CYP3A4, DIO1, DUOX2, ECE1, EDN1, EDNRA, EIF6, ELANE, FASN, FCER2, FOS, FUS, GBA2, GGT5, GNRH1, GSTP1, HAS2, HERC5, HIF1A, HMGCR, HS3ST3A1, ICAM1, IL10, IL1B, IL2, IL6, INS, ISYNA1, ITGA2B, ITGB2, ITGB3, JUN, KATNA1, KDR, LBP, LCT, LPL, MAOA, MAOB, MAPK1, MGAM, MMP1, MMP2, MMP9, MPO, MS4A2, MYC, NCF1, NF1, NFKBIA, NGF, NOS2, NOS3, NPM1, NPPA, NR1I2, ODC1, PARP4, PAWR, PCYT1A, PFKM, PLAT, PLAU, PNLIP, POR, PRDX5, PRKCB, PTEN, PTGER3, PTGS1, PTGS2, RAF1, RASGRF2, RB1, RELA, REN, RHOA, RIOX1, RUNX1T1, RYR2, SELP, SERPINE1, SGK3, SI, SLC22A5, SLC6A1, SOD1, SOD2, SPP1, SPZ1, SRC, STAT3, TBXA2R, TBXAS1, TEP1, TGFB1, THBD, TIMP1, TNF, TP53, TREH, TYR, UCHL1, VCAM1, VCP, VEGFA
